Paper: PMC9217950
Gene lists read by software from the paper's tables and supplementary files (Rummagene). Names were converted to human gene symbols, whatever the organism studied; row order is not kept.

Column: 41598_2022_14872_MOESM3_ESM.xlsx-Supplementary_Table_1-Unnamed_3; 41598_2022_14872_MOESM1_ESM.xlsx-Fig3e_f_and_Supplementary_4a-c-Unnamed_0; 41598_2022_14872_MOESM1_ESM.xlsx-Supplementary_Fig_3c-Symbol
Caption: In the small-scale assays described above, the CF-PPiD system detected PPIs via biotinylation (Figs. **1**)  Supplementary Table 1
Genes (119): ARAF, ATXN1, AURKA, CARD9, CDC25A, CDC42, CDK4, CDK6, COPS5, COPS6, CREBBP, CRK, CSNK2A1, CTDSP1, CYLD, DISC1, DNAJA3, DTX2, DUSP21, DVL3, EFHC2, EP300, FBP2, GMCL1, GOLGA6L9, GSK3B, IKZF3, KANK2, KCTD9, KEAP1, KLF4, KRT34, KRT40, LATS2, LMNA, LMO2, LMO4, LNX1, LNX2, LONRF1, LRIF1, MAP2K3, MAP2K5, MAPK1, MAPK14, MAPK3, MAPK6, MAPK8, MAPK9, MDM2, MEOX2, MID2, MKRN3, MYC, NCK2, NEK6, OTUD3, OTUD7B, PFDN1, PIAS2, PIN1, PNKP, POU5F1, POU6F2, PPM1A, PPP1CA, PPP1CB, PPP1R13B, PPP1R16A, PPP1R16B, PPP2R5E, PRKAB2, PTPN11, PTPN12, RAF1, REL, RELA, RNF4, SCNM1, SENP1, SENP2, SIAH1, SMAD2, SMAD3, SMARCD1, SOX2, SRC, SSX2IP, STAT3, STK11, STK16, SUV39H1, TCF4, TK1, TP53, TP53BP2, TRAF1, TRAF2, TRAF4, TRIB3, TRIM21, TRIM23, TRIM27, TRIM42, TRIM54, TRIM55, TRIM63, TRIM8, TRIP6, USP13, USP16, USP21, USP22, USP3, USP45, USP49, USP51, YWHAZ, ZBTB16

Column: 41598_2022_14872_MOESM1_ESM.xlsx-Fig_5-Unnamed_1; 41598_2022_14872_MOESM1_ESM.xlsx-Fig_5-Unnamed_12
Caption: Supplementary Figures
Genes (5): API5, PRDX3, TPD52L3, ZBTB9, ZNF280A

Column: 41598_2022_14872_MOESM5_ESM.xlsx-Supplementary_Table_3-Supplementary_Table_3_Clones_in_Groups_A_B_and_C
Caption: a target protein because the interaction of IκBα with the protein RelA is well known**3**  Supplementary Table 3
Genes (110): API5, ATP13A1, B9D1, BTRC, C11orf87, C19orf47, CBLL2, CCDC121, CCL11, CISD2, COX6A2, CSNK1E, DLX6, DNAJC19, EBAG9, EIF4E1B, FAM120AOS, FANCD2OS, FBXO28, FGFRL1, FSIP2, FYTTD1, H2AC6, H2AZ2, HCLS1, HDAC9, HGS, HIGD2A, HNRNPA1, HOXA10, HS3ST2, INAFM1, IQCN, ISCA1, KCTD18, LARP4, LETMD1, LIME1, LIN37, LOC100996701, LRRC75B, MEF2B, MLPH, MPLKIP, MRPL20, MRPL30, MRPS18B, NDUFB10, NTHL1, NUFIP2, PDGFA, PEX10, PFKFB4, PHF21B, PINLYP, PITX2, POLD3, PPL, PRDX3, PROX2, PRR35, PTRH1, RAB26, RAB36, RASA4, REL, REX1BD, RNF217, RPL21, RPL23, RPL27A, RPL38, RPS11, RPS16, RPS5, RPS9, RSL24D1, SACK1F, SEC61B, SGO1, SNX22, SPACDR, SPATA17, SPDL1, SUSD3, TEDC2, THAP6, TIMM23, TMEM14A, TNNI1, TNNI2, TPD52L3, TPGS1, TSGA10IP, UBXN1, VAX1, VXN, WNT10A, WNT10B, WNT6, WRAP53, ZBTB9, ZC2HC1C, ZNF280A, ZNF557, ZNF574, ZNF664, ZNF789, ZNF841, ZNHIT1
